Paper: PMC12237397
Source: Rummagene, which extracts columns of genes from supplementary tables. Genes are given as human symbols even where the study used another organism, and not in the table's order.

Column: medi-104-e43131-s002.xlsx-Sheet1-nearest_genes
Genes (25): ANO2, BCL11A, BLID, BPTF, BTN2A2, DAAM1, DPP4, EPHA3, FBXO11, FOXG1, MEF2C, NFIB, NFIX, NR2F1, PROS1, RAD23B, SOX5, STIM2, TBC1D5, TBL1XR1, TENM4, TSHZ3, UBE2K, WDR70, ZIC4
